Paper: PMC4972858
Gene lists read by software from the paper's tables and supplementary files (Rummagene). Names were converted to human gene symbols, whatever the organism studied; row order is not kept.

Column: 10434_2016_5218_MOESM1_ESM.xlsx-Upregulated-Gene_Symbol
Caption: Supplementary material 1 (XLSX 18 kb)
Genes (63): AMIGO2 ANLN ANXA3 AP1S3 ARHGAP29 AXIN2 C4BPB CADPS CCND1 CDC6 CDH3 CEP76 CFB CLDN1 CNN2 DKK1 EPHX4 GDA GGCT GGH GRHL1 HKDC1 IL18 JAG1 KLK10 KLK7 KRT19 KRT23 LCN2 LPL MET MMP7 MORC4 MRPS35 MTFR2 MYOF NEBL NT5DC3 OCIAD2 PCDHB14 PDZK1IP1 PERP PLBD1 PLCB1 PLEKHS1 POC1B PROX1 RFC3 SERPINB1 SERPINB5 SLC2A12 SULF1 SYNGR2 TESC TM4SF4 TMEM117 TOMM34 TRIM29 TSPAN5 UCHL3 VANGL1 VSNL1 ZG16B

Column: 10434_2016_5218_MOESM1_ESM.xlsx-Downregulated-Gene_Symbol
Caption: Supplementary material 1 (XLSX 18 kb)
Genes (25): ABCA8 ADAM28 AMPD1 ANPEP ASPA BMP6 GCG GPR15 HPGDS HSD17B2 IL33R IRF4 ITGA8 LAX1 MEF2C MS4A12 NR1H4 PDK1 PDK4 RGS13 SEMA6D SLAMF7 TENT5C TPH1 ZG16
